Paper: PMC3881394
Source: Rummagene, which extracts columns of genes from supplementary tables. Genes are given as human symbols even where the study used another organism, and not in the table's order.

Column: aair-6-13.pdf-5-Histamine-_and_mast_cell-related_genes
Genes (9): ACE IL10 PTPN22 PTGER4 ADORA3 LTC4S HNMT ALOX5 CYP2C9
